Source: Rummagene, which extracts columns of genes from supplementary tables. Genes are given as human symbols even where the study used another organism, and not in the table's order.

Genes (9): CXCL11 TLR7 CXCL10 IL4 IL2 CXCL9 STBD1 SDAD1 TLR8
Column: pone.0053975.s002.xls-Blad1-TABLE_S2_Genes_and_SNPs_reported_to_be_associated_with_allergic_rhinitis_in_family-based_studies
Caption: total of 116 AR-associated SNP markers compiled from 52 different studies (Table S1 and **S2**)  Genes and SNPs reported to be associated with allergic rhinitis in family-based studies. (XLS)  Click here for additional data file

Genes (25): GATA3 MS4A2 IL33 CCL26 ADAM33 CCL5 NOD2 ITK RNASE3 IFNLR1 FCGR2A CD55 FOXJ1 IL18 IL2 CCR3 CLC CD14 CCL24 FOXP3 IL13 SDAD1 HAVCR2 IL4R EPX
Column: pone.0053975.s003.xls-Blad1-TABLE_S3_Minor_allele_frequencies_MAF_and_P-values_for_Hardy-Weinberg_HW_association_and_skin_prick_test_in_the_Singapore_Chinese_population; pone.0053975.s004.xls-Blad1-TABLE_S4_Observed_odds_ratios_OR_and_95_confidence_intervalls_CI_in_the_Singapore_Chinese_population
Caption: Association test results are summarized in Table 1, **Table S3**  Minor allele frequencies (MAF) and P-values for Hardy-Weinberg (HW), association and skin prick test in the Singapore Chinese population. (XLS)  Click here for additional data file

Genes (26): FOXP3 CD55 FOXJ1 EPX GATA3 IL2 IL33 SDAD1 IL18 CCL26 FCGR2A CCL24 IL13 CCR3 IL4R IFNLR1 CD14 HAVCR2 NOD2 RNASE3 ADAM33 CLC CCL5 S100A7 ITK MS4A2
Column: pone.0053975.s005.xls-Blad1-TABLE_S5_Minor_allele_frequencies_MAF_and_P-values_for_Hardy-Weinberg_HW_association_and_skin_prick_test_in_the_Swedish_population; pone.0053975.s006.xls-Blad1-TABLE_S6_Observed_odds_ratios_OR_and_95_confidence_intervalls_CI_in_the_Swedish_population
Caption: Association test results are summarized in Table 1, Table S3, S4, **S5**  Minor allele frequencies (MAF) and P-values for Hardy-Weinberg (HW), association and skin prick test in the Swedish population. (XLS)  Click here for additional data file

Genes (44): IL18 FLG CCL24 LTC4S HAVCR1 IL6 SFTPD BDNF HAVCR2 MRPL4 NOD2 CCL5 IL4R CLC IL17A IL2 SERPINE1 FCGR2A IL13 S100A7 CCL26 CCR2 TAP1 CCR3 ADAM33 EPX IRAK4 CSF1R ITK SCGB3A2 MMP9 HDC CD14 SFTPA2 FOXJ1 FOXP3 IL4 CMA1 MS4A2 IL33 DNAJC6 IFNLR1 GATA3 RNASE3
Column: pone.0053975.s001.xls-Blad1-TABLE_S1_Genes_and_SNPs_reported_to_be_associated_with_allergic_rhinitis_in_case-control_studies
Caption: subset of a total of 116 AR-associated SNP markers compiled from 52 different studies (**Table S1**)  Genes and SNPs reported to be associated with allergic rhinitis in case-control studies. (XLS)  Click here for additional data file

Paper: PMC3559641
